Gene lists read by software from the paper's tables and supplementary files (Rummagene). Names were converted to human gene symbols, whatever the organism studied; row order is not kept.

Genes (629): NACA2 ZNF683 SLC15A1 FZD9 TMPRSS6 RMND1 SHISAL1 TMEM121 CA9 NEFM DNAJC5B ROPN1 CELSR2 GABBR2 SERPINI1 ZGLP1 CRIP1 TTYH1 GPIHBP1 GREM1 MYT1 PLIN4 MIEN1 KIR3DL2 AFF3 PEBP4 FAT3 NOXA1 SOX8 SYNC SCN7A KCNG1 CXCR3 NPFF PTPRN2 PTCHD1 STAT1 PWWP3B NCCRP1 ERBB2 SOX3 PCP2 MAGEA2 FOSB KCNIP2 FST MAGEA4 CADM3 PTGER3 CGA C1QTNF7 ABCA13 A2ML1 GLYATL3 CCL14 TANC2 ZBTB16 MATN3 IDO1 MCRIP2 WIF1 BCL2 RERGL DACH1 TBX10 NME3 WNT6 MMP1 TMEM26 KISS1 KIR2DL4 MAPK15 GDAP1 MED1 MAGEA3 SLC9A2 GLS2 HEPN1 ATP1A2 HUNK RUNDC3A TLX1 CRACR2B TNXB MZT2A TBX21 ALDH1A2 CLDN5 TNNT3 SBSN LAG3 ADAM33 CIDEC NEURL1 FABP4 CLDN11 CCDC154 LIN28A EVA1B CMKLR2 FCRLB HEPACAM2 RBM20 PYHIN1 SHISA2 CXCL11 ABCA10 CNTN1 IGF2BP1 KLK6 HSPB6 SNAP25 HSF4 ROPN1B AGTR1 NTMT2 MZT2B TREM1 LUM ALDH1L1 PRTN3 SCD PPP4R4 CATIP INSYN2A SLIT1 NICOL1 LCT LHX8 PGR AKR1B10 PCK1 CHGB GRP CCL18 PAX7 ITK CDH7 PTPRD ATP5F1D CHODL DRD4 ECRG4 LRRC15 ZBED2 AQP5 CD36 GAL CD8A DNASE1L2 PDCD1 SPP1 COMTD1 KLK8 PDZRN4 GBP5 RAD21L1 GPR139 PLAU ODAD3 FGF10 CLTC SLA2 CXorf49B SNCG GRB7 MAGEA12 NGFR KIAA0408 SPDYC EYA4 TGFBI C6 CYP2A6 RSPO1 KCND2 CD96 MSL1 NEGR1 DCANP1 OMD ITGB6 GFAP COX6C BSN SGCD ZNF688 HTR1E AZU1 ADH1B EGFL8 RORB ESM1 CD38 SCT TIFAB ABCA9 ZNF365 SLC39A6 KCNJ3 SLC1A2 SORCS3 RASGEF1C MTLN AQP7 SOX10 EPHA3 GASK1B ACKR1 CIDEA MYOC CSAG2 MAPK4 C7 XCL1 TCL1A IL12RB2 CXCL9 OPRK1 FREM1 KRT83 NRIP3 TNNT1 ZNF486 FOXC1 FBN3 PEX5L ITGA11 EN1 C14orf132 GABRB2 KCNK2 COL17A1 KRT6C ACTL8 ST6GAL2 ASCL1 CARTPT FCRL3 KLRC1 PAK5 CDH2 IFNG IGFN1 ASPN VTN C1QL2 GRPR SLC6A14 BRICD5 GUCY1A2 SOX11 FBXL20 BMX P4HA1 SCUBE2 ARSG TPGS1 CCKBR NOVA1 MMP23B TRH CD300LG KIF1A GRIA4 MSLN FIBCD1 TFF1 DCLK1 GJB7 HSPB8 GDF10 ZDHHC22 TAC1 NSG2 MAGI2 DNER IGF1 GRIA2 CXCL10 PLAC9 SRSF12 PRR22 ELF5 ABCB5 GBP4 ANTKMT FDCSP VGLL1 A1BG SLC27A2 SCN3A COL8A2 HPSE2 FAM234B SVOP GABRP AMER3 KERA MEOX1 BCAT1 CYP4Z1 TEX14 INA ANO5 NPIPB3 CTLA4 IGFALS BTLA C11orf86 CDH19 PLCXD3 IL33 GPR26 CACNB2 GRIA1 SLC6A11 ENTREP2 SLC6A15 KCNJ10 CA4 XCL2 C1QTNF3 GFRA3 DNASE1L3 DUSP15 KLHL1 CTSG CEACAM7 F13A1 CPLX2 FBN1 TMEM132C VEGFD CCR8 ADAMDEC1 CCDC85B CX3CR1 MYH11 AMY1A FABP7 LETM2 CORIN SPTBN4 CYSRT1 WDR17 KRT6A MAPK8IP2 GADD45G NETO1 THSD4 SLC24A2 CEMIP ZIC1 MRPL41 SYP IFNL1 SPEF1 PCSK4 CSAG1 ADH1C COL11A1 SLC6A2 CCND1 KRT16 CFAP73 NXPH2 MIA GPR12 FAM184B LHX1 CLIC6 SERPINB2 GLRB TRARG1 NPY2R MYL7 IFI27 PROM1 SMC1B APLN GJB3 PI3 TNFRSF11B GSTA1 PPP1R35 GAMT HAGHL WNT3 FGFBP1 LMNTD2 LRRC26 C1QL4 LGALS12 SLITRK6 KIAA0319 GBP7 CD55 PGK1 GHRH BPI ITIH6 S100G PLIN1 LRP2 H4C16 STC2 IL22RA2 MMRN1 KRT81 ASB16 METRN SORCS2 COL14A1 ESR1 BMPR1B STAB2 ACE2 UGT8 EPYC PTPRT LY6D PYCARD HORMAD1 SLAMF6 CACNA2D2 MPPED1 TMEM160 MFAP4 KRT6B XIRP1 CCL8 CHRNB2 GPR171 ABCC2 CXCR6 LTC4S CLEC6A FASLG TEX19 DLX6 TNMD SYNDIG1 NEFL GSDMC MAB21L4 SH2D1A MMP10 CFD COL8A1 TMEM150B CCDC24 PSMD3 GJB2 S100A8 NKX2-5 RETREG1 TLL2 KLK4 PPP1R14C MARCO ABCA12 RET ITGBL1 ADAMTS16 JPH3 PAXX RERG ELP2 TBC1D9 SLC19A3 KCND3 ICOS ABCA8 CXCL5 GALNT5 CT83 LRRC17 UCN IBSP SEZ6 SHC4 PPFIA2 PHGR1 PRSS33 RASGRF2 OPRPN ADGRF4 EDIL3 INAFM1 NPAS1 TIGIT CD177 CELF3 SMOC1 NKG7 ZSCAN1 CHRDL1 CAVIN2 GLYAT APOBEC3A SLAMF7 SCEL ERMN ZBP1 AIM2 LYZ ADIPOQ OCA2 PGAP3 PLCD4 GZMB ORMDL3 COL10A1 PSAT1 POU4F1 RHCG PRMT8 GZMK TDRD1 MMP13 CRABP1 CDK12 TP63 SCRG1 SYCE1L DRC12 TRAT1 TLCD3B BRINP2 SCARA5 ART3 STARD3 SLITRK3 GNLY DNAJC12 KCNC1 TMEM215 NAA38 PCSK1 SCNN1D CLVS1 SCAND1 KCNA1 FUT9 HEPACAM PRF1 EDN3 CCNO RASSF7 TMEM145 KCNJ16 SELP PLA2G2D ANGPTL7 POF1B UPK3A BCL11A SERPINB7 FXYD1 SIRPG CLDN19 SLC26A9 HSPB1 TAT CSAG3 BATF2 CCDC78 C14orf180 ARNT2 IYD FCER1A MRPL55 SLC35D3 CMA1 PKIB SYT4 SLC7A3 PI16 BCL7C MKX ADH1A LTA IFIT1 MUC2 DISP2 CLEC4E APOA1 CITED1 GNAO1 METTL26 TRAPPC5 CSMD1 LGALS7 ANGPTL1 CHRNA6 NR2F1 CDHR3 ANKRD30A GXYLT2 P2RY10 MST1 THBS2 LIME1 GPC6 NXNL2 KLRK1 LCN12 CPB1 LEMD1 LEP SMYD1 SYN1 SCN2B COL12A1 MRAP CIB3 GPD1 RELN NRXN3 JOSD2 PCED1B TFF3 SEZ6L EOMES EFCC1 PAH RBP4 XAGE1B
Column: 41698_2025_1062_MOESM2_ESM.xlsx-Supplementary_Data_1-Marker_Genes

Genes (459): RP1 SLC4A10 TNIK NXNL2 AQP5 GJB2 CPB1 KRT5 FERMT1 FKBP2 RHOBTB3 UBXN10 FCRLB GPAM WDR17 IL6ST XYLT1 SLC39A6 SOX8 ASH2L NTN4 FAM171A1 PRAG1 SIAH2 NAALADL2 MSLN ALKBH7 FUT9 C1orf21 BCL7C FSCN1 INSYN2A ZNHIT2 ATP7B MAP1A C6orf141 GCNT1 PFKP PGR ZNF423 TMEM121 GBP1 EPHX2 IKZF2 UGT2B11 B3GNT5 ITGA2 FGB SOX11 GUCY1A2 PRTFDC1 MCRIP2 FGD3 ECI1 CCDC85B PLPBP ART3 METTL26 RAMP2 DGKE BROX MAP3K1 SNCG C1S DUSP4 GSDMD CXCL9 CCDC82 SLC14A2 CRYAB TBX10 FMO5 COL17A1 ATP5F1D KCNK5 CST4 ZNF736 SMOC1 RMND1 ATP1A3 PRKAA2 ELFN2 SERPINA1 MRAS KIF1A FUT1 SULT2B1 STC2 ALDH1L2 LYST BTG2 CHRNA9 HSPB1 FBXL7 SIRPA CLEC11A RGMA KCNC1 SLC40A1 NELL1 ATP13A4 ISG15 PTRH1 SYNPO2 KITLG CCDC78 KCNJ8 NKAIN1 PAX9 LAMP3 SPEF1 SLC28A3 PSD3 A1BG TMEM26 SOX10 KIF13B PIP5K1B SLC16A1 PADI2 SERPINE1 THBD PDZD2 MZT2A CACNG6 UGT8 MAPT IDO1 GDAP1 APBA2 SLC16A6 RNF145 FABP7 NDUFA13 RNF144B SLC17A9 FBXO28 ST8SIA6 TPRG1 PCSK6 TMEM238 HSPB8 ZSWIM5 CCDC158 CST9 STMN3 MACC1 DTNA BMAL2 HSPBP1 CABCOCO1 DNAH7 MTHFD1L GJA1 IFI6 IQGAP2 ATP1A4 EDEM3 CXCL14 NAT14 SLC35A3 SCNN1G ZNF737 WFDC2 GABRP LRRC26 RAMP1 CST3 SLC43A3 FBXL15 EN1 HABP2 IYD ANK1 AKAP5 DTWD2 SERPINE2 CSRP2 PTPRG SLC37A2 KANK4 GAD1 SELENOM GLDC CLSTN2 GADD45G MAPK15 NHLRC4 CDH3 PCP2 ERLIN2 CRIM1 ASCL1 KMO ITGB6 TC2N TRMT9B NTHL1 NOXA1 SHC4 GLUL S100A8 FAM135B FLT3 METRN COLEC12 TIMP3 SEMA6A COL2A1 PTGER3 MNMIP1 ABCC12 ST3GAL1 B3GALT5 MET SEZ6L RABAC1 MPG COTL1 FCGRT FCER1A CECR2 NPDC1 SFRP1 SACK1E MARCO SEMA6B NFATC4 SCAND1 MUCL1 LYN ADRA2C TRH COX6C EGFR MS4A7 KRT81 SPTLC2 SLC12A2 KRT6A DIRAS3 SEMA3C CLCA2 C16orf89 CASD1 PAX7 ABAT RASSF6 MFGE8 NAV3 CRABP1 TGFBI KRT16 FAM161B BAIAP3 GBP5 PIEZO2 CYBRD1 KCNG1 NEK10 STK32B H2AJ ELF5 LRIG1 FCGBP MYT1 KYNU HAGHL CATSPERB VIPR2 CA9 NOP53 SLC5A1 CLDN3 WNT5A A2ML1 ZNF703 SLC25A21 ZNF395 AFAP1L2 ARHGEF38 USP53 TTYH1 RNF157 SEMA3G ANXA1 RARRES1 IGFALS RNASEH2C ABCC11 FMNL2 NXPH3 CRIP2 PPP1R14C UNC5CL SACK1B KRT6B CYP4F22 GLYATL2 FSIP2 LY6D PTPRT BAG4 CALB2 CDKN2A PSAT1 SLIT1 PROM1 ZNF678 UNC5C DKK3 MAP9 RHPN1 GIPR CEACAM7 PHF21B FDCSP HAPLN3 CDKL2 SCUBE2 FAM241A ELOVL5 PDE5A TMEM205 LDHB DCXR PPM1E SUSD3 NALF1 CHLSN BLOC1S1 SERPINB5 NHERF2 GLYATL1 CHST3 ZNF853 TMEM160 NDUFS7 NRCAM SORCS1 TUBB6 HES4 ATP13A5 ISOC1 NOSTRIN SEC14L2 PTPN1 CGA TPGS1 SRGAP1 ALDH16A1 NBEAL1 ASAH1 SLC13A2 CDK6 BAD UCP1 TFF3 HORMAD1 GAL NHERF1 SPOCK2 KLK6 CLIP3 BRF2 DNAJC22 VWA2 PCM1 SLC41A2 CDCA7 IGDCC3 STARD13 LONRF2 RIMS4 DNAI7 TPPP3 AGTR1 PYCARD UCHL1 AMIGO2 RABEP2 ATP8A2 AURKAIP1 CGNL1 CRIP1 PRTG TP63 RAB27B AFF3 RUNDC3A CLEC3B KCND3 IRAK3 ZIC1 CCND1 PDE4A CFD JOSD2 PLTP ZNF688 FGFR1 HEBP1 ITM2C ABCA12 LRRC31 ZBTB41 NME3 BCL11A RALGPS2 DLX2 TRAPPC5 GLIPR2 KCNJ3 EGFL7 HPX PAH MZT2B TANC2 KLHL1 ARL4C LRP2 BARD1 RTBDN MMP7 MSI1 COMTD1 FOXC1 EBF4 RAB11FIP1 RLN2 CTXN1 ABHD2 ENO2 ROMO1 SEMA5A CACNA1D ELOB SH2D4A FLYWCH2 NXN DNAJA4 TMC3 UBD CXCL10 MMP1 B3GNT7 ANTKMT SCIN GAMT DDHD2 REX1BD SLFN5 ENHO USP32 MGMT ZNF354C BST2 PLCL1 GPX7
Column: 41698_2025_1062_MOESM2_ESM.xlsx-Supplementary_Data_2-Marker_Genes

Genes (232): DUXA NELFCD TAF1A CYC1 ADAR KIFBP CNN2 NDC1 RAB1B SOWAHC RPL22 HNRNPA1L2 CUL3 CDK2 MSTO1 MRPS16 RMI2 CNOT9 C1orf122 H2AC8 FAAP20 UBE2D3 FDPS WDR1 YWHAE H2AJ RTCB ANKRD65 HSP90B1 SPRR2G VARS2 RAD9A GABPB1 CBX1 NDOR1 PTMS PFDN5 ATP5MC1 CMTR1 PPIL1 POP1 LIMS1 TPI1 MAD2L1BP SLC25A5 WDR7 SPAG5 NFKBIE YJU2B LCE2A H2AC25 FECH GTF2F1 NCOA4 KIF14 MRGBP CRKL KTI12 DEFB129 SVBP INTS12 GTF2H4 NDUFS5 ELP1 TELO2 NME2 MT1E RAMAC UBE2V1 MKRN1 FAM91A1 CAP1 TIMCC HERC2 NASP KNL1 VPS41 RTRAF TTC4 RAB7A ACTG1 PFN1 EIF5AL1 POMP CITED4 MRPL23 AP2M1 ATP5F1C PELO TLK2 TRMT10C RAD51D USP7 KRTAP5-1 GET3 PRORP GABPA MRPL33 ATP5F1D KGD4 MRPL36 RNF4 INTS14 TMEM183A GFPT1 NDUFB10 ATP6V1C1 SRSF10 GEMIN6 PPP1R14B GPX4 PIP5K1A DNAAF10 MARS2 ATP5PB PTPA MOCS3 TOR2A ADSS2 GAK CEP131 PA2G4 LSM10 CDAN1 CCAR1 INHBE DHFR2 IPPK NDUFAF8 FAM168A FDX2 C1QBP STAMBP UBQLN4 EIF4G2 GALP H3C8 PPCS PKM ARPP19 PTMA MRPL55 MRPS22 MRPL45 SNAPIN ATP5ME WBP1 SKP2 CCDC174 H2BC14 CIAO2A TIMM9 TXNRD1 SNAP23 COX6A1 NUBP2 BACC1 MRPL53 VRK1 DNAJA1 RAP1B POLRMT KIF20A MRPL43 TAF1D NPEPPS SPDYE1 BAK1 AKR1B15 KRT18 KLC2 PRKRA NUP58 CENPT CHTF8 DDX5 CKS2 TRPM7 RPL26L1 KIF4A PPP2R3C TFDP1 ARF4 COG1 RSPH9 CFL1 PRRC2A HMGB1 STARD7 PDCL3 ZC3H13 FBLIM1 CRIPTO WAC PPP1CA ATP5MG CHCHD2 VPS37A PRDM10 ACTR1A RMI1 HAUS2 CRCT1 MRPL57 ABHD17A ATP5F1A PGAM4 H3C11 CHMP5 CWC25 ANAPC13 DPPA3 MTRF1L DBF4 EAPP EMC1 NOPCHAP1 GEMIN4 GGT1 WDR24 TAMM41 SSBP3 INTS15 USP9X NUP35 CFAP20 ISCA2 ATP5PD MRPS11 TTI2 FBXW11 UNC50
Column: 41698_2025_1062_MOESM2_ESM.xlsx-Supplementary_Data_10-Gene

Paper: PMC12311100
